Paper: PMC8957159
Gene lists read by software from the paper's tables and supplementary files (Rummagene). Names were converted to human gene symbols, whatever the organism studied; row order is not kept.

Column: 12974_2022_Article_2379.nxml--Unnamed_0
Caption: for all chemokines with significant changes in RE cases including GZMB and sFasL (Table **2**)  Pearson’s correlation coefficient among significantly changed cytokinesIL-1αIL-2IL-15CCL5CXCL10GZMBsFasLIFN-β
Genes (5): CCL5, CXCL10, IL15, GZMB, IL2
